Paper: PMC9279634
Source: Rummagene, which extracts columns of genes from supplementary tables. Genes are given as human symbols even where the study used another organism, and not in the table's order.

Column: main.nxml--Drug_name
Caption: tumor growth. The chemo-sensitivity relationship between TRP channels and therapeutic reagents are listed in **Table 2**  Drug-resistance regarding TRP channels and relevant involving mechanismsVacquinol-1GemcitabineProliferation and invasion were suppressed after RNA interference-mediated silencing TRPM8, and the multidrug resistance-associated proteins, P-gp, multi-drug resistance protein 2 (MRP-2), lipoprotein receptor-related protein (LRP), was significantly reduced in response to TRPM8 silence159.TRPA1TRPV1TRPC5TRPV2TRPM2TRPV2 silencing in glioma cells is associated with FAS-induced apoptosis dependent on ERK activation. Furthermore, inhibition of ERK activation by the specific MAPK inhibitor of PD98-59 decrease the BCL-XL protein levels, and facilitate the FAS expression, restoring the AKT/PKB leading to the U87MG cell survival and proliferation, and elevated the sensitivity to Fas-induced apoptosis168.TRPM8miR-320aTamoxifenTRPV6
Genes (7): TRPV6, TRPV2, TRPV1, TRPA1, TRPM8, TRPM2, TRPC5
